Source: Rummagene, which extracts columns of genes from supplementary tables. Genes are given as human symbols even where the study used another organism, and not in the table's order.

Genes (48): BIRC2, CNTF, CSF2, CXCL8, EDA, EPO, EPOR, FASLG, HIF1A, IFNG, IL11, IL12B, IL13, IL15, IL17A, IL17B, IL17C, IL17F, IL18, IL1A, IL1B, IL2, IL21, IL25, IL3, IL31, IL33, IL36A, IL36B, IL36G, IL37, IL38, IL4, IL5, IL6, LEP, LIF, LTA, OSM, TGFB1, TGFB2, TGFB3, TNF, TNFSF11, TNFSF12, TNFSF13, TNFSF13B, TNFSF14
Column: mbio.03708-21-st001.xlsx-F-Erythropoietin_Signaling_Pathway

Genes (51): CCL2, CNTF, CSF2, CXCL8, EDA, FASLG, ICAM1, IFNG, IL11, IL12B, IL13, IL15, IL17A, IL17B, IL17C, IL17F, IL18, IL1A, IL1B, IL2, IL21, IL25, IL3, IL31, IL33, IL36A, IL36B, IL36G, IL37, IL38, IL4, IL5, IL6, LEP, LIF, LTA, NGFR, OSM, SERPINE1, TGFB1, TGFB2, TGFB3, TNF, TNFRSF11B, TNFRSF1A, TNFRSF1B, TNFSF11, TNFSF12, TNFSF13, TNFSF13B, TNFSF14
Column: mbio.03708-21-st001.xlsx-G-HMGB1_Signaling_Pathway

Genes (64): CCL11, CCL17, CCL2, CCL20, CCL22, CNTF, CSF2, CSF3, CXCL1, CXCL5, CXCL8, EDA, FASLG, IFNG, IL11, IL12B, IL13, IL15, IL17A, IL17B, IL17C, IL17F, IL17RB, IL17RC, IL18, IL1A, IL1B, IL2, IL21, IL25, IL3, IL31, IL33, IL36A, IL36B, IL36G, IL37, IL38, IL4, IL5, IL6, LEP, LIF, LTA, MMP13, MMP2, MMP3, MMP9, OSM, PGF, PROK1, TGFB1, TGFB2, TGFB3, TNF, TNFRSF11B, TNFSF11, TNFSF12, TNFSF13, TNFSF13B, TNFSF14, VEGFA, VEGFC, VEGFD
Column: mbio.03708-21-st001.xlsx-H-IL-17_Signaling_Pathway

Genes (54): BCL10, CD40, CNTF, CSF2, CXCL8, EDA, FASLG, FCGR2B, IFNAR2, IFNB1, IFNG, IL10, IL11, IL12B, IL13, IL15, IL17A, IL17B, IL17C, IL17F, IL18, IL1A, IL1B, IL2, IL21, IL25, IL3, IL31, IL33, IL36A, IL36B, IL36G, IL37, IL38, IL4, IL5, IL6, IL6R, IL6ST, LEP, LIF, LTA, MYC, OSM, PDCD1, TGFB1, TGFB2, TGFB3, TNF, TNFSF11, TNFSF12, TNFSF13, TNFSF13B, TNFSF14
Column: mbio.03708-21-st001.xlsx-I-Systemic_Lupus_Erythematosus_Pathway

Paper: PMC8787489
